Paper: PMC10117163 (part 2 of 3)
Source: Rummagene, which extracts columns of genes from supplementary tables. Genes are given as human symbols even where the study used another organism, and not in the table's order.

Column: supplemental_table8_ddac254.xlsx-Child-geneSymbol
Caption: groups, these two populations possessed significant mis-splicing of over 1600 SE events (Fig. 4A, **Supplementary Material, Table S8**)  Click here for additional data file
Genes (308): ABCA7 ABCC9 ABI2 ABLIM1 ABRAXAS1 ACOX1 ACYP1 ADA ADAMTS10 ADAMTS17 AKR1E2 ALPK3 ANK1 ANK3 ANKS1A ANO6 AP1B1 AP2A1 AP4M1 APIP ARFGAP2 ARHGAP17 ARHGEF10L ARHGEF40 ARID1B ARMCX2 ASB15 ATG10 ATP6V1H ATP7B AXL B3GALNT1 BCAP29 BEST3 BFAR BIN1 BLTP1 BRCA1 BTBD7 C1orf167 CAB39L CACNA2D1 CACNB1 CALHM2 CAMK2B CAMK2G CAPZB CARM1 CCHCR1 CCPG1 CD151 CD36 CD99 CDC42BPB CDIN1 CEP250 CFAP44 CFAP46 CHD1L CHFR CHPF2 CLASP1 CLCN1 CLK4 COG3 COL4A4 COPZ2 COX20 CWC25 DCAF6 DHRS1 DHRS11 DHX35 DIAPH1 DLGAP4 DNAJC27 DNHD1 DNM1L DNM2 DONSON DOP1A DTNA DTX3 EBF3 EFNA5 ELMO2 ENKD1 EPB41L3 ERCC8 ERMP1 EXOC7 EZH2 FAM114A1 FAM227B FBXO31 FCGR2C FERMT2 FHOD3 FNBP1 FNDC3A FPGT FRS2 FRY FSD1L FYN G6PC3 GAK GDAP2 GGT7 GLT8D2 GMCL1 GRB10 GRIP2 GSN GTF3A HIVEP3 HP1BP3 HPS5 HSCB ICE2 IFI44L IL4R ILF3 INSR INTS10 IP6K2 ITFG2 ITGA7 ITGB4 JAML KCNMA1 KIAA0586 KIAA1191 KIF13A KIF21A KPNA1 LAMA2 LDB3 LDLRAD4 LPIN1 LPP LRRC14 LSR LYRM1 LZTFL1 MACF1 MAN2A2 MAP4K4 MAPDA MAPT MBD1 MBNL1 MBNL2 MCTP1 MEAF6 MEF2C METTL23 METTL25 MFF MGRN1 MLH1 MPV17 MTERF4 MXRA7 MYBPC1 MYCBP2 MYH11 N4BP2L2 NAT9 NCOA5 NDUFV3 NEB NEK3 NFIB NFIX NPNT NPRL3 NSFL1C NSL1 NUDT13 NUMA1 NVL OBSCN OPA1 OSBPL2 PAN3 PC PCNX1 PCYT2 PDLIM3 PDLIM7 PDP1 PFDN5 PFKM PHC3 PHKA2 PICALM PIGT PIKFYVE PIWIL2 PKD1L1 PKM PLEKHA6 PPHLN1 PRDM5 PRH1 PRR14 PTCH1 PTPRF RALGAPA2 RALGPS1 RAPGEF1 RBIS RCHY1 RGS14 RIDA RIN2 RPP14 RYR1 SAT2 SCRIB SEC16B SEMA6C SERPINB6 SFMBT1 SIRT2 SLAIN2 SLC25A33 SLC2A8 SLC35B3 SLC39A13 SLC46A1 SLC8A3 SLFN11 SMARCA2 SMPDL3A SMYD1 SNRPN SORBS1 SORBS2 SP110 SPAG9 SPATS2L SRGAP3 SSH2 ST7L STAC3 STK40 STRBP STXBP5 SUGCT SUN1 SVIL SYNE1 SYTL2 TACC2 TARBP1 TBC1D14 TBC1D15 TCF7L2 TFDP2 THAP3 THBS3 TJAP1 TMEM176A TMEM184B TMEM254 TMEM273 TMEM38B TMEM63B TMOD4 TMTC4 TNNT3 TNS1 TRDN TRIM55 TRIM66 TSC2 TSNARE1 TTC23 TTC3 TTLL11 TTN TUBD1 TXNL4A UBE2D3 USP45 USP54 VEGFA VPS39 WASF3 WDR27 WIZ WNK1 XRRA1 ZBTB25 ZFAND4 ZFX ZNF222 ZNF415 ZNF613 ZNF678 ZNF707 ZNF721 ZNF772 ZNF783 ZNF875 ZSCAN25

Column: supplemental_table8_ddac254.xlsx-Child-GeneID
Caption: groups, these two populations possessed significant mis-splicing of over 1600 SE events (Fig. 4A, **Supplementary Material, Table S8**)  Click here for additional data file
Genes (307): ABCA7 ABCC9 ABI2 ABLIM1 ABRAXAS1 ACOX1 ACYP1 ADA ADAMTS10 ADAMTS17 AKR1E2 ALPK3 ANK1 ANK3 ANKS1A ANO6 AP1B1 AP2A1 AP4M1 APIP ARFGAP2 ARHGAP17 ARHGEF10L ARHGEF40 ARID1B ARMCX2 ASB15 ATG10 ATP6V1H ATP7B AXL B3GALNT1 BCAP29 BEST3 BFAR BIN1 BLTP1 BRCA1 BTBD7 C1orf167 CAB39L CACNA2D1 CACNB1 CALHM2 CAMK2B CAMK2G CAPZB CARM1 CCHCR1 CCPG1 CD151 CD36 CD99 CDC42BPB CDIN1 CEP250 CFAP44 CFAP46 CHD1L CHFR CHPF2 CLASP1 CLCN1 CLK4 COG3 COL4A4 COPZ2 COX20 CWC25 DCAF6 DHRS1 DHRS11 DHX35 DIAPH1 DLGAP4 DNAJC27 DNHD1 DNM1L DNM2 DONSON DOP1A DTNA DTX3 EBF3 EFNA5 ELMO2 ENKD1 EPB41L3 ERCC8 ERMP1 EXOC7 EZH2 FAM114A1 FAM227B FBXO31 FERMT2 FHOD3 FNBP1 FNDC3A FPGT FRS2 FRY FSD1L FYN G6PC3 GAK GDAP2 GGT7 GLT8D2 GMCL1 GRB10 GRIP2 GSN GTF3A HIVEP3 HP1BP3 HPS5 HSCB ICE2 IFI44L IL4R ILF3 INSR INTS10 IP6K2 ITFG2 ITGA7 ITGB4 JAML KCNMA1 KIAA0586 KIAA1191 KIF13A KIF21A KPNA1 LAMA2 LDB3 LDLRAD4 LPIN1 LPP LRRC14 LSR LYRM1 LZTFL1 MACF1 MAN2A2 MAP4K4 MAPDA MAPT MBD1 MBNL1 MBNL2 MCTP1 MEAF6 MEF2C METTL23 METTL25 MFF MGRN1 MLH1 MPV17 MTERF4 MXRA7 MYBPC1 MYCBP2 MYH11 N4BP2L2 NAT9 NCOA5 NDUFV3 NEB NEK3 NFIB NFIX NPNT NPRL3 NSFL1C NSL1 NUDT13 NUMA1 NVL OBSCN OPA1 OSBPL2 PAN3 PC PCNX1 PCYT2 PDLIM3 PDLIM7 PDP1 PFDN5 PFKM PHC3 PHKA2 PICALM PIGT PIKFYVE PIWIL2 PKD1L1 PKM PLEKHA6 PPHLN1 PRDM5 PRH1 PRR14 PTCH1 PTPRF RALGAPA2 RALGPS1 RAPGEF1 RBIS RCHY1 RGS14 RIDA RIN2 RPP14 RYR1 SAT2 SCRIB SEC16B SEMA6C SERPINB6 SFMBT1 SIRT2 SLAIN2 SLC25A33 SLC2A8 SLC35B3 SLC39A13 SLC46A1 SLC8A3 SLFN11 SMARCA2 SMPDL3A SMYD1 SNRPN SORBS1 SORBS2 SP110 SPAG9 SPATS2L SRGAP3 SSH2 ST7L STAC3 STK40 STRBP STXBP5 SUGCT SUN1 SVIL SYNE1 SYTL2 TACC2 TARBP1 TBC1D14 TBC1D15 TCF7L2 TFDP2 THAP3 THBS3 TJAP1 TMEM176A TMEM184B TMEM254 TMEM273 TMEM38B TMEM63B TMOD4 TMTC4 TNNT3 TNS1 TRDN TRIM55 TRIM66 TSC2 TSNARE1 TTC23 TTC3 TTLL11 TTN TUBD1 TXNL4A UBE2D3 USP45 USP54 VEGFA VPS39 WASF3 WDR27 WIZ WNK1 XRRA1 ZBTB25 ZFAND4 ZFX ZNF222 ZNF415 ZNF613 ZNF678 ZNF707 ZNF721 ZNF772 ZNF783 ZNF875 ZSCAN25

Column: supplemental_table8_ddac254.xlsx-Adolescent-1-geneSymbol
Caption: groups, these two populations possessed significant mis-splicing of over 1600 SE events (Fig. 4A, **Supplementary Material, Table S8**)  Click here for additional data file
Genes (331): AASDH ABCC5 ABLIM1 ABLIM2 ACOT9 ACOX1 ACSS3 ACTN4 ADAMTS13 ADCY6 ADD1 ADGRL2 AGAP3 AK2 AK9 AKAP8L ALKBH8 ALPK3 AMPD1 AMPD3 AMPH ANK2 ANK3 AP1B1 AP2A1 AP3S2 AP4M1 APBB3 ARFGAP2 ARHGAP26 ARHGEF40 ARL13B ARMCX5-GPRASP2 ARMH3 ARPC1B ARPP19 ASB15 ASPH ATG13 AURKA AXIN2 BEST3 BIN1 BLTP1 BRCA1 BTD BTN3A2 C16orf86 CA11 CACNA2D1 CADPS2 CAMK2B CAMK2G CARD8 CARF CARM1 CASP3 CCDC125 CCDC142 CCDC7 CCDC77 CD40 CD46 CDC42BPB CDCA7 CDK15 CDPF1 CELF1 CERT1 CHFR CHPF2 CLASP1 CLASP2 CLCN1 CLEC2B CLK4 CMC2 COA1 COA8 COPS5 COPZ2 CREBBP CSTF2 CTBP2 CYB5R4 D2HGDH DCAF8 DDR1 DFFB DGLUCY DIAPH1 DNM2 DONSON DOP1A DTNA DTX3 DTYMK EMSY ENOX2 EPB41 EPB41L3 ERBB4 EXOC7 EZH2 FAM162B FAM193B FAM228B FASTKD3 FBRS FBXO31 FGD4 FGGY FHOD3 FMNL3 FNDC3A FUBP3 FYRD1 G6PC3 GAB2 GARNL3 GIGYF2 GPAT2 GPATCH8 GRB10 GRIP2 GTF3A GUK1 HELQ HEMK1 HFM1 HMGN1 HSCB HYCC2 ICE2 IL17RC IL32 ILF3 IMMT INPP5F INSR INTS4 IRAG1 JAG2 KCNAB2 KIAA0586 KIAA1191 KIF13A KIFC3 KLHL24 L3MBTL4 LAMA2 LAMA5 LAT2 LDB3 LIMCH1 LMO7 LPP LRRC14 LUC7L3 MACF1 MAMSTR MAN2A2 MAP4K4 MAPDA MAPT MBD1 MBNL1 MBNL2 ME3 METTL2B MFF MGA MGRN1 MICAL2 MICAL3 MLIP MRPL55 MSANTD3 MTFR1 MTMR2 MTO1 MTRFR MXRA7 MYBPC1 MYCBP2 MYH11 MYO9A MYPN MYSM1 N4BP2L2 NDUFC1 NDUFV3 NEB NEDD4L NFAT5 NFIX NIPA2 NOD1 NR2C1 NREP NSL1 NUMA1 NUP35 OBSCN OBSL1 ODF2L OPA1 OSCP1 P2RX4 P4HA2 PACRGL PACSIN2 PACSIN3 PALLD PALM2AKAP2 PARD3 PARVB PCYT2 PDE4DIP PDLIM3 PDLIM7 PHF8 PHKA2 PHLDB2 PICALM PIGN PIGT PLK3 PLPP1 PMF1 POLL POLR1D PPA2 PPARA PPHLN1 PPIP5K2 PPP1R12B PRDM11 PRMT9 PTCH1 RALGAPA2 RAP1GDS1 RAPGEF1 RHBDD1 RMC1 RNASEH2B RNF138 RNF146 RPGRIP1L RPP40 RUBCN RUNX1T1 RWDD3 RYR1 SAAL1 SANBR SCRIB SEC16B SEMA6C SEPTIN7 SH3YL1 SLC22A17 SLC25A13 SLC25A23 SLC25A43 SLC35A3 SLC35D4 SLC38A6 SLC7A6 SLFN11 SMARCA2 SMG7 SMIM29 SMPDL3A SMTN SMYD1 SNX6 SOCS7 SORBS1 SP140L SPEG SRRM1 STAU2 STIM2 STK40 SUN1 SUPT20H SYTL2 TACC2 TAMM41 TGFBR3 THAP5 TJAP1 TMEM63B TMOD4 TNNT3 TNRC18 TNS1 TOM1L2 TPD52L1 TRA2A TRIM55 TSLIG1 TTN TXNL4A TYW1B U2AF1L4 UBE2D3 UGT3A1 USP54 WARS1 WDSUB1 WIPF1 WNK1 XAF1 ZBTB7B ZFYVE21 ZNF133 ZNF140 ZNF326 ZNF493 ZNF506 ZNF550 ZNF551 ZNF559-ZNF177 ZNF611 ZNF615 ZNF618 ZNF655 ZNF814 ZNF91

Column: supplemental_table8_ddac254.xlsx-Adolescent-1-GeneID
Caption: groups, these two populations possessed significant mis-splicing of over 1600 SE events (Fig. 4A, **Supplementary Material, Table S8**)  Click here for additional data file
Genes (330): AASDH ABCC5 ABLIM1 ABLIM2 ACOT9 ACOX1 ACSS3 ACTN4 ADAMTS13 ADCY6 ADD1 ADGRL2 AGAP3 AK2 AK9 AKAP8L ALKBH8 ALPK3 AMPD1 AMPD3 AMPH ANK2 ANK3 AP1B1 AP2A1 AP3S2 AP4M1 APBB3 ARFGAP2 ARHGAP26 ARHGEF40 ARL13B ARMH3 ARPC1B ARPP19 ASB15 ASPH ATG13 AURKA AXIN2 BEST3 BIN1 BLTP1 BRCA1 BTD BTN3A2 C16orf86 CA11 CACNA2D1 CADPS2 CAMK2B CAMK2G CARD8 CARF CARM1 CASP3 CCDC125 CCDC142 CCDC7 CCDC77 CD40 CD46 CDC42BPB CDCA7 CDK15 CDPF1 CELF1 CERT1 CHFR CHPF2 CLASP1 CLASP2 CLCN1 CLEC2B CLK4 CMC2 COA1 COA8 COPS5 COPZ2 CREBBP CSTF2 CTBP2 CYB5R4 D2HGDH DCAF8 DDR1 DFFB DGLUCY DIAPH1 DNM2 DONSON DOP1A DTNA DTX3 DTYMK EMSY ENOX2 EPB41 EPB41L3 ERBB4 EXOC7 EZH2 FAM162B FAM193B FAM228B FASTKD3 FBRS FBXO31 FGD4 FGGY FHOD3 FMNL3 FNDC3A FUBP3 FYRD1 G6PC3 GAB2 GARNL3 GIGYF2 GPAT2 GPATCH8 GRB10 GRIP2 GTF3A GUK1 HELQ HEMK1 HFM1 HMGN1 HSCB HYCC2 ICE2 IL17RC IL32 ILF3 IMMT INPP5F INSR INTS4 IRAG1 JAG2 KCNAB2 KIAA0586 KIAA1191 KIF13A KIFC3 KLHL24 L3MBTL4 LAMA2 LAMA5 LAT2 LDB3 LIMCH1 LMO7 LPP LRRC14 LUC7L3 MACF1 MAMSTR MAN2A2 MAP4K4 MAPDA MAPT MBD1 MBNL1 MBNL2 ME3 METTL2B MFF MGA MGRN1 MICAL2 MICAL3 MLIP MRPL55 MSANTD3 MTFR1 MTMR2 MTO1 MTRFR MXRA7 MYBPC1 MYCBP2 MYH11 MYO9A MYPN MYSM1 N4BP2L2 NDUFC1 NDUFV3 NEB NEDD4L NFAT5 NFIX NIPA2 NOD1 NR2C1 NREP NSL1 NUMA1 NUP35 OBSCN OBSL1 ODF2L OPA1 OSCP1 P2RX4 P4HA2 PACRGL PACSIN2 PACSIN3 PALLD PALM2AKAP2 PARD3 PARVB PCYT2 PDE4DIP PDLIM3 PDLIM7 PHF8 PHKA2 PHLDB2 PICALM PIGN PIGT PLK3 PLPP1 PMF1 POLL POLR1D PPA2 PPARA PPHLN1 PPIP5K2 PPP1R12B PRDM11 PRMT9 PTCH1 RALGAPA2 RAP1GDS1 RAPGEF1 RHBDD1 RMC1 RNASEH2B RNF138 RNF146 RPGRIP1L RPP40 RUBCN RUNX1T1 RWDD3 RYR1 SAAL1 SANBR SCRIB SEC16B SEMA6C SEPTIN7 SH3YL1 SLC22A17 SLC25A13 SLC25A23 SLC25A43 SLC35A3 SLC35D4 SLC38A6 SLC7A6 SLFN11 SMARCA2 SMG7 SMIM29 SMPDL3A SMTN SMYD1 SNX6 SOCS7 SORBS1 SP140L SPEG SRRM1 STAU2 STIM2 STK40 SUN1 SUPT20H SYTL2 TACC2 TAMM41 TGFBR3 THAP5 TJAP1 TMEM63B TMOD4 TNNT3 TNRC18 TNS1 TOM1L2 TPD52L1 TRA2A TRIM55 TSLIG1 TTN TXNL4A TYW1B U2AF1L4 UBE2D3 UGT3A1 USP54 WARS1 WDSUB1 WIPF1 WNK1 XAF1 ZBTB7B ZFYVE21 ZNF133 ZNF140 ZNF326 ZNF493 ZNF506 ZNF550 ZNF551 ZNF559-ZNF177 ZNF611 ZNF615 ZNF618 ZNF655 ZNF814 ZNF91

Column: supplemental_table8_ddac254.xlsx-Adolescent-2-geneSymbol
Caption: groups, these two populations possessed significant mis-splicing of over 1600 SE events (Fig. 4A, **Supplementary Material, Table S8**)  Click here for additional data file
Genes (1072): AAK1 ABCA10 ABCB4 ABCC1 ABCC5 ABCC9 ABCD3 ABHD11 ABHD12 ABHD16A ABHD3 ABI2 ABI3BP ABLIM1 ABLIM2 ACACA ACCS ACOT9 ACOX1 ACP6 ACSF3 ACSL6 ACTN4 ACTR3B ACYP1 ADAM15 ADAM23 ADAMTS13 ADARB1 ADCY6 ADD1 ADGRD1 ADGRE5 ADGRL2 AGAP3 AGBL3 AGFG1 AGO3 AGPAT5 AHDC1 AHI1 AIFM1 AK2 AKAP11 AKAP13 AKAP8 AKAP8L AKR1E2 AKT2 ALKBH8 ALPK3 AMDHD2 AMMECR1L AMPD1 AMPH ANAPC16 ANGEL2 ANK2 ANK3 ANKAR ANKHD1 ANKRD10 ANKRD17 ANKRD23 ANKRD36B ANKRD36C ANKS1A ANXA2 AOPEP AP1B1 AP1G1 AP2A1 AP2M1 APBB2 APBB3 APLF APLP2 APMAP AREL1 ARFGAP1 ARFGAP2 ARHGAP17 ARHGAP21 ARHGAP26 ARHGAP44 ARHGEF1 ARHGEF10L ARHGEF11 ARHGEF12 ARHGEF40 ARHGEF7 ARID1B ARMC8 ARPC1B ARPP19 ART3 ARVCF ASB10 ASB15 ASB8 ASPH ATAD3B ATG13 ATP11B ATP2A1 ATP2B2 ATP6V1H ATP7A ATP8B4 ATXN2 ATXN7 AVIL AXIN2 B4GALT4 BBX BCAS3 BCL2L11 BCLAF3 BCO2 BEST3 BHMT2 BIN1 BLTP1 BLTP2 BLZF1 BOD1 BPTF BROX BRPF1 BRPF3 C16orf86 C19orf12 C1orf105 C1orf167 C1orf52 C2CD5 C2orf92 C6orf89 C9orf85 CA11 CACNA1S CACNA2D1 CACNA2D3 CADM1 CALCRL CALD1 CALU CAMK2A CAMK2B CAMK2D CAMK2G CAMLG CAMSAP1 CAPN10 CAPN7 CAPRIN2 CAPZB CARD8 CARF CARM1 CAST CBFA2T3 CBLB CCDC125 CCDC138 CCDC171 CCDC25 CCDC66 CCDC7 CCDC77 CCDC88A CCDC92 CCNH CCNL1 CCNT2 CCPG1 CD36 CD99 CDC42 CDC42BPA CDC42BPB CDC73 CDK15 CDK5RAP2 CDPF1 CELF1 CEP162 CEP250 CEP295 CEP70 CERS5 CFAP61 CFDP1 CFL2 CHD2 CHFR CHIC1 CHP1 CHTF8 CIPC CLASP1 CLASP2 CLCN1 CLDN12 CLEC2B CLIP1 CLK1 CLK4 CLN6 CMC1 CMC2 CNNM3 CNOT2 CNTRL COA1 COA8 COBLL1 COL21A1 COLQ COPS5 COPZ2 COX20 CPLANE2 CRIM1 CROCC CRTC1 CRTC2 CSNK1D CSNK1G3 CSTF2 CTBP2 CTC1 CTNNB1 CUL9 CYB5R3 CYB5R4 CYP20A1 DAG1 DCAF6 DCAF8 DCBLD2 DCUN1D2 DDHD1 DDR1 DDX11 DDX60L DECR1 DEF8 DENND2B DENND4C DGKH DHX30 DIAPH1 DICER1 DIP2A DIP2C DLG1 DMD DMXL2 DNAJB1 DNAJB4 DNAJC16 DNAJC27 DNM1L DNM2 DOCK9 DOLPP1 DONSON DOP1A DPP7 DTNA DTNBP1 DTX3 DTYMK DUS4L DYRK1A EDRF1 EEF1D EEF2K EGFLAM EGLN1 EI24 EIF2D EIF3M EIF4E2 EIF4G1 ELF2 EMC10 EML4 EMSY ENAH ENOX2 ENTPD5 ENTPD6 EPB41 EPB41L1 EPB41L3 EPN1 EPN2 ERC1 ERMARD ETNK1 EXD2 EXOC2 EXOC6B EXOC7 EXOG EYA1 EZH2 FAHD2A FAM114A2 FAM120A FAM193B FAM227B FAM228B FAM47E FASTKD1 FBRS FBRSL1 FBXL12 FBXO31 FBXW11 FBXW7 FERMT2 FES FEZ2 FGFR1 FHIP2B FHOD3 FILIP1 FLNB FMNL3 FN3KRP FNBP4 FNDC1 FNDC3A FNDC4 FRMD4A FRRS1 FRY FSD1L FSD2 FUBP1 FUCA2 FUZ FXYD2 FZD3 G6PC3 GAB2 GABARAPL1 GABPB2 GAK GALNS GARNL3 GATAD2A GCDH GCFC2 GDAP2 GEMIN2 GEN1 GET1-SH3BGR GGA3 GIGYF2 GLI4 GLT8D1 GLT8D2 GLUD1 GLUL GNAS GOLGA4 GOLT1B GON4L GPAT2 GPATCH2 GPATCH2L GPR155 GPSM2 GRAMD2B GRB10 GRIP2 GSN GTF2I GTF3A GTF3C1 GUK1 HAGH HDAC10 HDAC6 HDAC8 HDAC9 HECTD1 HES4 HFM1 HHATL HJV HMBOX1 HMGCS1 HMGN1 HMGXB4 HNRNPH3 HNRNPM HOOK3 HOXC4 HP1BP3 HPS1 HSCB HSF4 HUWE1 HYCC2 ICE2 ICMT IFFO1 IFI44 IFT38 IGF2 IL1RAP IL32 ILF3 IMPDH2 INF2 INO80E INPP5B INPP5F INPP5K INSR INTS10 IP6K3 IQSEC1 IRAK4 ITGA7 ITGB1BP1 ITIH4 ITPR1 JADE2 JAG2 JKAMP KANSL1 KBTBD12 KCNT1 KCTD9 KDM4C KDM5B KIAA0586 KIAA0825 KIAA1191 KIAA1217 KIAA1671 KIDINS220 KIF13A KIF1B KIFC3 KLC1 KLHL2 KLHL23 KMT2E KSR1 L2HGDH LAMA2 LAMA5 LARP4 LARS2 LAS1L LATS1 LCORL LDB3 LETMD1 LIMA1 LIMCH1 LMCD1 LONRF3 LPIN1 LRIG3 LRRC14 LRRC7 LRRFIP1 LRRFIP2 LSR LTAP1 LTBP1 LTO1 LUC7L LUC7L3 LYRM1 LZTFL1 MACF1 MADD MAGI1 MAN2A2 MAP2K7 MAP3K4 MAP4 MAP4K4 MAPDA MAPK8 MAPK8IP3 MAPKAP1 MAPKAPK5 MAPT MARK2 MAST4 MBD1 MBD5 MBNL1 MBNL2 MBOAT1 MBP MCRIP2 MCTP1 MDC1 MDM4 MEAF6 MEF2C MESD MET METTL15 METTL26 MFF MFSD8 MGRN1 MIB2 MICAL3 MINDY3 MIS18BP1 MKNK2 MLF1 MLIP MLLT10 MLPH MLST8 MOCS1 MOSPD1 MPDZ MPHOSPH9 MPPE1 MPRIP MROH8 MRPL43 MS4A7 MSANTD2 MSANTD3 MSI2 MTCL1 MTDH MTERF2 MTERF4 MTFR1 MTRFR MTRR MTSS1 MTSS2 MVD MVK MXRA7 MYBPC1 MYCBP2 MYH10 MYH11 MYH14 MYL6 MYO18A MYO19 MYO1B MYO5C MYO9A MYOM1 MYOT MYPN MYSM1 N4BP2L1 N4BP2L2 NAA25 NAAA NAALADL2 NAB1 NADK2 NADSYN1 NAE1 NAP1L4 NAV3 NBPF9 NCALD NCAM1 NCAPD3 NCOR2 NDUFB1 NDUFC1 NDUFV3 NEB NEDD1 NEDD4L NEK1 NEK10 NEXN NF1 NFAT5 NFIB NFIX NHSL1 NHSL2 NIN NIPA2 NISCH NKAPD1 NKTR NPNT NPTN NR2C1 NRAP NREP NRF1 NSFL1C NSL1 NSUN4 NSUN6 NT5C2 NTPCR NUCB2 NUDT13 NUMA1 NUP54 NUP58 NUP62 NVL OBSCN OBSL1 OCRL OFD1 OPA1 OSBPL2 OSBPL6 OSBPL9 OSCP1 P2RX5 PABIR2 PABPC4 PACRGL PACSIN2 PACSIN3 PALLD PALM PALM2AKAP2 PANK1 PAQR3 PARD3 PARP6 PATJ PATZ1 PCMTD1 PCNX1 PCSK5 PCYT2 PDE4DIP PDE8A PDLIM3 PDLIM5 PDLIM7 PDP1 PDPR PEX1 PFKFB3 PGPEP1L PHACTR2 PHACTR4 PHKA1 PHKA2 PHKB PHLDB1 PHLDB2 PHLPP2 PHTF2 PHYKPL PI4KB PICALM PIGA PIGN PIGQ PIGT PIGX PIP5K1C PITPNC1 PITPNM2 PKM PKNOX2 PLA2G6 PLAGL1 PLK3 PLPP1 PLSCR4 PMF1 PMS2 POFUT3 POPDC2 POT1 PPA2 PPARA PPARG PPFIA1 PPFIBP1 PPHLN1 PPIL3 PPIL6 PPIP5K1 PPP1R12A PPP1R12B PPP1R9A PPP2R5C PPP3CB PPP3CC PPP6C PPP6R2 PPP6R3 PREPL PRIMPOL PRKAG1 PRKD1 PRKRIP1 PRORP PRPF40A PSMG4 PTCH1 PTER PTPRD PTPRK PTPRM PTPRS PUM2 PYROXD2 R3HDM1 R3HDM2 RAB18 RABGAP1 RABGGTB RAD52 RALGAPA2 RANBP3 RAPGEF1 RAVER2 RBFOX1 RBFOX2 RBKS REPIN1 REPS1 REV3L RFT1 RFX1 RGS14 RHBDD1 RHOT1 RIF1 RILPL1 RIN2 RNASEH2B RNF146 RNF150 RNF181 RNPS1 ROCK1 ROGDI RPE RPL17 RPP40 RPRD2 RPS6KB2 RPS6KL1 RRAGB RREB1 RRP8 RSRP1 RTTN RUBCN RUNX1T1 RWDD1 RWDD3 RYR1 RYR3 SAAL1 SAMD4A SANBR SCAF8 SCAI SCMH1 SCN7A SCRIB SEC11A SEC16B SEC24B SEC31A SEC31B SECISBP2 SECISBP2L SEMA3F SEMA3G SEMA4D SEMA4F SEMA6C SEPTIN2 SERPINB6 SERPINH1 SETD5 SETMAR SFI1 SGMS2 SGSM2 SH3PXD2A SIDT2 SIPA1L1 SIRT2 SKA2 SKIL SLAIN2 SLC15A4 SLC22A17 SLC25A13 SLC25A14 SLC25A17 SLC25A18 SLC25A33 SLC25A45 SLC2A8 SLC35B3 SLC35D4 SLC36A1 SLC36A2 SLC38A6 SLC44A2 SLC66A2 SLC7A2 SLC8A3 SLC9A7 SLFN11 SLK SLMAP SMARCA2 SMG1 SMG7 SMPDL3A SMTN SMUG1 SMYD1 SMYD4 SNAPC5 SNRPN SNX11 SNX6 SOBP SOCS7 SORBS1 SORBS2 SOS1 SP140L SPAG16 SPAG9 SPAST SPATS2 SPEG SPOP SRCAP SRP9 SRRM2 SRSF7 SSH2 ST3GAL5 ST3GAL6 STAC3 STAU1 STAU2 STEAP3 STIM2 STING1 STK3 STK40 STRAP STRBP STRN4 STX3 STXBP1 STYXL1 SUCO SUGP2 SUMF2 SUN1 SUPT20H SVIL SYNE1 SYNJ1 SYNRG SYTL3 TACC2 TAF1B TAPT1 TARBP1 TBC1D14 TBC1D15 TBC1D24 TBC1D31 TBC1D4 TBX3 TCTN1 TECR TECRL TEP1 TEPSIN TFDP2 TFEB THAP3 THAP5 THAP6 THEM4 THNSL2 THOC5 THRB THSD7A THTPA THUMPD2 TIAL1 TJAP1 TKT TM2D1 TM7SF3 TMCC1 TMEM11 TMEM164 TMEM167B TMEM183A TMEM218 TMEM234 TMEM245 TMEM260 TMEM273 TMEM63B TMEM70 TMEM8B TMEM94 TMOD4 TMTC1 TNIK TNNT1 TNNT3 TNPO1 TNRC18 TNS1 TOM1L2 TPD52L2 TRA2A TRDN TRIM16 TRIM55 TRIP10 TRMO TRMT1 TRO TRPT1 TSC2 TSPOAP1 TSTD1 TTC12 TTC17 TTC23 TTC31 TTC7B TTN TUB TULP4 TUSC3 TXNDC11 TXNL1 TXNL4A TXNRD3 TYRP1 TYW1B TYW5 U2AF1L4 UBA1 UBA3 UBA7 UBE2D3 UBE2F UBE2G1 UBE2Q2 UBE3A UBR3 UBR4 UCKL1 UNC13B UPF3A UPK3A USP10 USP25 USP33 USP53 USP54 VAV2 VEGFA VPS13D VPS26C VPS29 VPS39 VPS52 VPS72 VSIG4 WARS1 WASF3 WASHC2C WDR11 WDR20 WDR25 WDR27 WDR59 WDR7 WNK1 WNK2 XAF1 XIAP XRRA1 YAP1 YBX3 YEATS2 YWHAB YY1AP1 ZBTB20 ZBTB38 ZBTB7B ZC3H13 ZC3H7A ZCCHC10 ZDHHC16 ZDHHC7 ZFAT ZFX ZFYVE21 ZMYM5 ZMYND11 ZNF121 ZNF142 ZNF189 ZNF202 ZNF25 ZNF254 ZNF274 ZNF280D ZNF283 ZNF317 ZNF383 ZNF385D ZNF436 ZNF438 ZNF502 ZNF506 ZNF518B ZNF519 ZNF532 ZNF551 ZNF559-ZNF177 ZNF561 ZNF566 ZNF567 ZNF595 ZNF611 ZNF618 ZNF644 ZNF662 ZNF7 ZNF772 ZNF783 ZNF81 ZNF814 ZNF821 ZNF85 ZNF875 ZNF91 ZSCAN21 ZSCAN32

Column: supplemental_table8_ddac254.xlsx-Adolescent-2-GeneID
Caption: groups, these two populations possessed significant mis-splicing of over 1600 SE events (Fig. 4A, **Supplementary Material, Table S8**)  Click here for additional data file
Genes (1072): AAK1 ABCA10 ABCB4 ABCC1 ABCC5 ABCC9 ABCD3 ABHD11 ABHD12 ABHD16A ABHD3 ABI2 ABI3BP ABLIM1 ABLIM2 ACACA ACCS ACOT9 ACOX1 ACP6 ACSF3 ACSL6 ACTN4 ACTR3B ACYP1 ADAM15 ADAM23 ADAMTS13 ADARB1 ADCY6 ADD1 ADGRD1 ADGRE5 ADGRL2 AGAP3 AGBL3 AGFG1 AGO3 AGPAT5 AHDC1 AHI1 AIFM1 AK2 AKAP11 AKAP13 AKAP8 AKAP8L AKR1E2 AKT2 ALKBH8 ALPK3 AMDHD2 AMMECR1L AMPD1 AMPH ANAPC16 ANGEL2 ANK2 ANK3 ANKAR ANKHD1 ANKRD10 ANKRD17 ANKRD23 ANKRD36B ANKRD36C ANKS1A ANXA2 AOPEP AP1B1 AP1G1 AP2A1 AP2M1 APBB2 APBB3 APLF APLP2 APMAP AREL1 ARFGAP1 ARFGAP2 ARHGAP17 ARHGAP21 ARHGAP26 ARHGAP44 ARHGEF1 ARHGEF10L ARHGEF11 ARHGEF12 ARHGEF40 ARHGEF7 ARID1B ARMC8 ARPC1B ARPP19 ART3 ARVCF ASB10 ASB15 ASB8 ASPH ATAD3B ATG13 ATP11B ATP2A1 ATP2B2 ATP6V1H ATP7A ATP8B4 ATXN2 ATXN7 AVIL AXIN2 B4GALT4 BBX BCAS3 BCL2L11 BCLAF3 BCO2 BEST3 BHMT2 BIN1 BLTP1 BLTP2 BLZF1 BOD1 BPTF BROX BRPF1 BRPF3 C16orf86 C19orf12 C1orf105 C1orf167 C1orf52 C2CD5 C2orf92 C6orf89 C9orf85 CA11 CACNA1S CACNA2D1 CACNA2D3 CADM1 CALCRL CALD1 CALU CAMK2A CAMK2B CAMK2D CAMK2G CAMLG CAMSAP1 CAPN10 CAPN7 CAPRIN2 CAPZB CARD8 CARF CARM1 CAST CBFA2T3 CBLB CCDC125 CCDC138 CCDC171 CCDC25 CCDC66 CCDC7 CCDC77 CCDC88A CCDC92 CCNH CCNL1 CCNT2 CCPG1 CD36 CD99 CDC42 CDC42BPA CDC42BPB CDC73 CDK15 CDK5RAP2 CDPF1 CELF1 CEP162 CEP250 CEP295 CEP70 CERS5 CFAP61 CFDP1 CFL2 CHD2 CHFR CHIC1 CHP1 CHTF8 CIPC CLASP1 CLASP2 CLCN1 CLDN12 CLEC2B CLIP1 CLK1 CLK4 CLN6 CMC1 CMC2 CNNM3 CNOT2 CNTRL COA1 COA8 COBLL1 COL21A1 COLQ COPS5 COPZ2 COX20 CPLANE2 CRIM1 CROCC CRTC1 CRTC2 CSNK1D CSNK1G3 CSTF2 CTBP2 CTC1 CTNNB1 CUL9 CYB5R3 CYB5R4 CYP20A1 DAG1 DCAF6 DCAF8 DCBLD2 DCUN1D2 DDHD1 DDR1 DDX11 DDX60L DECR1 DEF8 DENND2B DENND4C DGKH DHX30 DIAPH1 DICER1 DIP2A DIP2C DLG1 DMD DMXL2 DNAJB1 DNAJB4 DNAJC16 DNAJC27 DNM1L DNM2 DOCK9 DOLPP1 DONSON DOP1A DPP7 DTNA DTNBP1 DTX3 DTYMK DUS4L DYRK1A EDRF1 EEF1D EEF2K EGFLAM EGLN1 EI24 EIF2D EIF3M EIF4E2 EIF4G1 ELF2 EMC10 EML4 EMSY ENAH ENOX2 ENTPD5 ENTPD6 EPB41 EPB41L1 EPB41L3 EPN1 EPN2 ERC1 ERMARD ETNK1 EXD2 EXOC2 EXOC6B EXOC7 EXOG EYA1 EZH2 FAHD2A FAM114A2 FAM120A FAM193B FAM227B FAM228B FAM47E FASTKD1 FBRS FBRSL1 FBXL12 FBXO31 FBXW11 FBXW7 FERMT2 FES FEZ2 FGFR1 FHIP2B FHOD3 FILIP1 FLNB FMNL3 FN3KRP FNBP4 FNDC1 FNDC3A FNDC4 FRMD4A FRRS1 FRY FSD1L FSD2 FUBP1 FUCA2 FUZ FXYD2 FZD3 G6PC3 GAB2 GABARAPL1 GABPB2 GAK GALNS GARNL3 GATAD2A GCDH GCFC2 GDAP2 GEMIN2 GEN1 GET1-SH3BGR GGA3 GIGYF2 GLI4 GLT8D1 GLT8D2 GLUD1 GLUL GNAS GOLGA4 GOLT1B GON4L GPAT2 GPATCH2 GPATCH2L GPR155 GPSM2 GRAMD2B GRB10 GRIP2 GSN GTF2I GTF3A GTF3C1 GUK1 HAGH HDAC10 HDAC6 HDAC8 HDAC9 HECTD1 HES4 HFM1 HHATL HJV HMBOX1 HMGCS1 HMGN1 HMGXB4 HNRNPH3 HNRNPM HOOK3 HOXC4 HP1BP3 HPS1 HSCB HSF4 HUWE1 HYCC2 ICE2 ICMT IFFO1 IFI44 IFNAR2-IL10RB IFT38 IGF2 IL1RAP IL32 ILF3 IMPDH2 INF2 INO80E INPP5B INPP5F INPP5K INSR INTS10 IP6K3 IQSEC1 IRAK4 ITGA7 ITGB1BP1 ITIH4 ITPR1 JADE2 JAG2 JKAMP KANSL1 KBTBD12 KCNT1 KCTD9 KDM4C KDM5B KIAA0586 KIAA0825 KIAA1191 KIAA1217 KIAA1671 KIDINS220 KIF13A KIF1B KIFC3 KLC1 KLHL2 KMT2E KSR1 L2HGDH LAMA2 LAMA5 LARP4 LARS2 LAS1L LATS1 LCORL LDB3 LETMD1 LIMA1 LIMCH1 LMCD1 LONRF3 LPIN1 LRIG3 LRRC14 LRRC7 LRRFIP1 LRRFIP2 LSR LTAP1 LTBP1 LTO1 LUC7L LUC7L3 LYRM1 LZTFL1 MACF1 MADD MAGI1 MAN2A2 MAP2K7 MAP3K4 MAP4 MAP4K4 MAPDA MAPK8 MAPK8IP3 MAPKAP1 MAPKAPK5 MAPT MARK2 MAST4 MBD1 MBD5 MBNL1 MBNL2 MBOAT1 MBP MCRIP2 MCTP1 MDC1 MDM4 MEAF6 MEF2C MESD MET METTL15 METTL26 MFF MFSD8 MGRN1 MIB2 MICAL3 MINDY3 MIS18BP1 MKNK2 MLF1 MLIP MLLT10 MLPH MLST8 MOCS1 MOSPD1 MPDZ MPHOSPH9 MPPE1 MPRIP MROH8 MRPL43 MS4A7 MSANTD2 MSANTD3 MSI2 MTCL1 MTDH MTERF2 MTERF4 MTFR1 MTRFR MTRR MTSS1 MTSS2 MVD MVK MXRA7 MYBPC1 MYCBP2 MYH10 MYH11 MYH14 MYL6 MYO18A MYO19 MYO1B MYO5C MYO9A MYOM1 MYOT MYPN MYSM1 N4BP2L1 N4BP2L2 NAA25 NAAA NAALADL2 NAB1 NADK2 NADSYN1 NAE1 NAP1L4 NAV3 NBPF9 NCALD NCAM1 NCAPD3 NCOR2 NDUFB1 NDUFC1 NDUFV3 NEB NEDD1 NEDD4L NEK1 NEK10 NEXN NF1 NFAT5 NFIB NFIX NHSL1 NHSL2 NIN NIPA2 NISCH NKAPD1 NKTR NPNT NPTN NR2C1 NRAP NREP NRF1 NSFL1C NSL1 NSUN4 NSUN6 NT5C2 NTPCR NUCB2 NUDT13 NUMA1 NUP54 NUP58 NUP62 NVL OBSCN OBSL1 OCRL OFD1 OPA1 OSBPL2 OSBPL6 OSBPL9 OSCP1 P2RX5 PABIR2 PABPC4 PACRGL PACSIN2 PACSIN3 PALLD PALM PALM2AKAP2 PANK1 PAQR3 PARD3 PARP6 PATJ PATZ1 PCMTD1 PCNX1 PCSK5 PCYT2 PDE4DIP PDE8A PDLIM3 PDLIM5 PDLIM7 PDP1 PDPR PEX1 PFKFB3 PGPEP1L PHACTR2 PHACTR4 PHKA1 PHKA2 PHKB PHLDB1 PHLDB2 PHLPP2 PHTF2 PHYKPL PI4KB PICALM PIGA PIGN PIGQ PIGT PIGX PIP5K1C PITPNC1 PITPNM2 PKM PKNOX2 PLA2G6 PLAGL1 PLK3 PLPP1 PLSCR4 PMF1 POFUT3 POPDC2 POT1 PPA2 PPARA PPARG PPFIA1 PPFIBP1 PPHLN1 PPIL3 PPIL6 PPIP5K1 PPP1R12A PPP1R12B PPP1R9A PPP2R5C PPP3CB PPP3CC PPP6C PPP6R2 PPP6R3 PREPL PRIMPOL PRKAG1 PRKD1 PRKRIP1 PRORP PRPF40A PSMG4 PTCH1 PTER PTPRD PTPRK PTPRM PTPRS PUM2 PYROXD2 R3HDM1 R3HDM2 RAB18 RABGAP1 RABGGTB RAD52 RALGAPA2 RANBP3 RAPGEF1 RAVER2 RBFOX1 RBFOX2 RBKS REPIN1 REPS1 REV3L RFT1 RFX1 RGS14 RHBDD1 RHOT1 RIF1 RILPL1 RIN2 RNASEH2B RNF146 RNF150 RNF181 RNPS1 ROCK1 ROGDI RPE RPL17 RPP40 RPRD2 RPS6KB2 RPS6KL1 RRAGB RREB1 RRP8 RSRP1 RTTN RUBCN RUNX1T1 RWDD1 RWDD3 RYR1 RYR3 SAAL1 SAMD4A SANBR SCAF8 SCAI SCMH1 SCN7A SCRIB SEC11A SEC16B SEC24B SEC31A SEC31B SECISBP2 SECISBP2L SEMA3F SEMA3G SEMA4D SEMA4F SEMA6C SEPTIN2 SERPINB6 SERPINH1 SETD5 SETMAR SFI1 SGMS2 SGSM2 SH3PXD2A SIDT2 SIPA1L1 SIRT2 SKA2 SKIL SLAIN2 SLC15A4 SLC22A17 SLC25A13 SLC25A14 SLC25A17 SLC25A18 SLC25A33 SLC25A45 SLC2A8 SLC35B3 SLC35D4 SLC36A1 SLC36A2 SLC38A6 SLC44A2 SLC66A2 SLC7A2 SLC8A3 SLC9A7 SLFN11 SLK SLMAP SMARCA2 SMG1 SMG7 SMPDL3A SMTN SMUG1 SMYD1 SMYD4 SNAPC5 SNRPN SNX11 SNX6 SOBP SOCS7 SORBS1 SORBS2 SOS1 SP140L SPAG16 SPAG9 SPAST SPATS2 SPEG SPOP SRCAP SRP9 SRRM2 SRSF7 SSH2 ST3GAL5 ST3GAL6 STAC3 STAU1 STAU2 STEAP3 STIM2 STING1 STK3 STK40 STRAP STRBP STRN4 STX3 STXBP1 STYXL1 SUCO SUGP2 SUMF2 SUN1 SUPT20H SVIL SYNE1 SYNJ1 SYNRG SYTL3 TACC2 TAF1B TAPT1 TARBP1 TBC1D14 TBC1D15 TBC1D24 TBC1D31 TBC1D4 TBX3 TCTN1 TECR TECRL TEP1 TEPSIN TFDP2 TFEB THAP3 THAP5 THAP6 THEM4 THNSL2 THOC5 THRB THSD7A THTPA THUMPD2 TIAL1 TJAP1 TKT TM2D1 TM7SF3 TMCC1 TMEM11 TMEM164 TMEM167B TMEM183A TMEM218 TMEM234 TMEM245 TMEM260 TMEM273 TMEM63B TMEM70 TMEM8B TMEM94 TMOD4 TMTC1 TNIK TNNT1 TNNT3 TNPO1 TNRC18 TNS1 TOM1L2 TPD52L2 TRA2A TRDN TRIM16 TRIM55 TRIP10 TRMO TRMT1 TRO TRPT1 TSC2 TSPOAP1 TSTD1 TTC12 TTC17 TTC23 TTC31 TTC7B TTN TUB TULP4 TUSC3 TXNDC11 TXNL1 TXNL4A TXNRD3 TYRP1 TYW1B TYW5 U2AF1L4 UBA1 UBA3 UBA7 UBE2D3 UBE2F UBE2G1 UBE2Q2 UBE3A UBR3 UBR4 UCKL1 UNC13B UPF3A UPK3A USP10 USP25 USP33 USP53 USP54 VAV2 VEGFA VPS13D VPS26C VPS29 VPS39 VPS52 VPS72 VSIG4 WARS1 WASF3 WASHC2C WDR11 WDR20 WDR25 WDR27 WDR59 WDR7 WNK1 WNK2 XAF1 XIAP XRRA1 YAP1 YBX3 YEATS2 YWHAB YY1AP1 ZBTB20 ZBTB38 ZBTB7B ZC3H13 ZC3H7A ZCCHC10 ZDHHC16 ZDHHC7 ZFAT ZFX ZFYVE21 ZMYM5 ZMYND11 ZNF121 ZNF142 ZNF189 ZNF202 ZNF25 ZNF254 ZNF274 ZNF280D ZNF283 ZNF317 ZNF383 ZNF385D ZNF436 ZNF438 ZNF502 ZNF506 ZNF518B ZNF519 ZNF532 ZNF551 ZNF559-ZNF177 ZNF561 ZNF566 ZNF567 ZNF595 ZNF611 ZNF618 ZNF644 ZNF662 ZNF7 ZNF772 ZNF783 ZNF81 ZNF814 ZNF821 ZNF85 ZNF875 ZNF91 ZSCAN21 ZSCAN32 ZZZ3
